Paper: PMC10116042
Gene lists read by software from the paper's tables and supplementary files (Rummagene). Names were converted to human gene symbols, whatever the organism studied; row order is not kept.

Column: fgene-14-1125473.nxml--Phenotype
Caption: into the categories of short-rib thoracic dysplasia with or without polydactyly type 1–21 (SRTD1-21) (**Table 1**)  SRTD are classified into the categories of SRTD1-21SRTD1IFT80DYNC2H1TTC21BWDR19NEK1WDR35WDR60IFT140IFT172WDR34SRTD12CEP120KIAA0586DYNC2LI1IFT52TCTEX1D2IFT43IFT81INTUKIAA0753
Genes (17): INTU, WDR35, IFT80, DYNLT2B, NEK1, KIAA0586, KIAA0753, TTC21B, IFT81, CEP120, IFT43, WDR19, DYNC2H1, DYNC2I1, DYNC2I2, IFT172, IFT140

Column: fgene-14-1125473.nxml--Gene
Genes (19): WDR19, DYNC2I1, IFT80, DYNC2I2, KIAA0586, IFT172, DYNC2H1, KIAA0753, CEP120, INTU, IFT52, IFT140, DYNC2LI1, TTC21B, WDR35, NEK1, IFT43, IFT81, DYNLT2B
